Paper: PMC12114033
Source: Rummagene, which extracts columns of genes from supplementary tables. Genes are given as human symbols even where the study used another organism, and not in the table's order.

Column: molecules-30-02117.nxml-Table_2-Name
Genes (24): NDUFS5, CIAPIN1, COA7, PINK1, COX17, CHCHD10, TIMM9, C9orf72, CHCHD1, CMC1, MICU1, NDUFB10, COX19, NDUFS8, CMC4, NDUFA8, AK2, NDUFB7, CHCHD5, TIMM8A, TIMM13, TIMM10, APEX1, CMC2
